Paper: PMC12827480 (part 1 of 2)
Source: Rummagene, which extracts columns of genes from supplementary tables. Genes are given as human symbols even where the study used another organism, and not in the table's order.

Column: 41467_2025_67762_MOESM3_ESM.xlsx-DESeq2_counts_miCLIP-Unnamed_0
Genes (2036): AAK1 AARS1 AARS2 ABCB10 ABCC1 ABCE1 ABCF1 ABCF2 ABHD15 ABLIM1 ABR ABRAXAS2 ACAA1 ACIN1 ACLY ACO2 ACTB ACTG1 ACTN1 ACTN4 ACTR1A ACTR2 ACTR3 ADAM10 ADAP1 ADAR ADCY7 ADD1 ADD3 ADGRE5 ADIPOR1 ADIPOR2 ADNP ADPGK ADSS2 AFG3L2 AGAP2 AGFG1 AGK AGO2 AGPAT3 AGPAT5 AHCY AHNAK AK2 AK6 AKAP13 AKAP17A AKIRIN1 AKNA AKT1 AKT2 ANAPC7 ANKH ANKLE2 ANKRD13D ANKRD28 ANKRD40 ANKRD44 ANP32A ANP32B ANP32E ANTXR2 ANXA11 ANXA7 AP1G1 AP2B1 AP3M2 APH1A API5 APOBEC3C APOC3 APOL2 APOL3 APOLD1 ARCN1 ARF1 ARF4 ARF6 ARFGAP1 ARFGEF1 ARFIP2 ARGLU1 ARHGAP17 ARHGAP25 ARHGAP27 ARHGAP30 ARHGAP45 ARHGAP9 ARHGDIA ARHGDIB ARHGEF2 ARHGEF3 ARHGEF6 ARHGEF7 ARID5A ARL4C ARL5A ARL6IP1 ARL6IP5 ARLN ARMC1 ARPC2 ARPC4 ARPC5 ARPC5L ARPP19 ARRB2 ARRDC3 ARV1 ASB2 ASB6 ASF1A ASXL1 ATF1 ATG4A ATG5 ATMIN ATP2A2 ATP2A3 ATP2C1 ATP5MC3 ATP5MG ATP5MJ ATP6V0E1 ATP8B2 ATRAID ATXN2L ATXN7L3 ATXN7L3B AURKA AZI2 B2M B3GALT6 B3GAT3 B4GALT3 B4GALT5 BAG4 BAP1 BATF BATF3 BAX BAZ1B BCAS2 BCCIP BCL2 BCL2A1 BCL2L1 BCL2L2-PABPN1 BCL7B BCLAF1 BDH1 BET1L BHLHE40 BIN3 BIVM BLCAP BLMH BLOC1S2 BLOC1S4 BLOC1S5 BMI1 BNIP2 BPNT2 BRAT1 BRCC3 BRD2 BRI3BP BRMS1 BSG BTBD1 BTF3 BTG1 BTG2 BTN3A2 BYSL C11orf98 C12orf43 C12orf75 C14orf119 C16orf54 C19orf12 C19orf25 C19orf53 C1QBP C1orf216 C1orf52 C3orf38 C6orf62 C6orf89 C9orf78 CAB39 CACTIN CACYBP CALHM2 CALM1 CALM2 CALM3 CALR CALU CAMK2G CAMK4 CAND1 CANT1 CANX CAP1 CAPN1 CAPN2 CAPRIN1 CAPZA1 CAPZB CARD11 CARD8 CARS1 CASP3 CBLB CBX1 CBX3 CBX6 CC2D1B CCDC137 CCDC47 CCDC59 CCDC6 CCDC69 CCDC71L CCDC85B CCDC86 CCDC88C CCL3 CCL3L3 CCL4 CCL5 CCND2 CCND3 CCNE1 CCNG1 CCNI CCNL1 CCNQ CCNT1 CCR1 CCR4 CCR7 CCT3 CCT5 CCT6A CD164 CD2 CD247 CD27 CD28 CD2BP2 CD320 CD3E CD3G CD44 CD48 CD52 CD53 CD6 CD69 CD7 CD74 CD82 CD83 CD84 CD8A CD8B CD96 CD99 CDC25A CDC25B CDC27 CDC42 CDC42EP3 CDC42SE1 CDC42SE2 CDC50A CDC5L CDCA5 CDK2AP1 CDK4 CDK9 CDKN1B CDR2 CDV3 CEBPB CELF1 CELF2 CENPB CENPK CENPL CENPX CEP78 CERK CERS2 CFAP20 CFL1 CFLAR CGGBP1 CHCHD2 CHCHD3 CHCHD4 CHD1 CHD4 CHD8 CHERP CHMP1A CHMP7 CHRAC1 CHST11 CHTF8 CHTOP CIAO1 CISH CITED2 CKAP5 CLDND1 CLEC2D CLIC1 CLK2 CLNS1A CLPP CLPTM1L CLPX CLSTN1 CLTC CMC2 CMSS1 CMTM3 CMTM6 CNBP CNDP2 CNIH1 CNN2 CNOT2 CNOT9 CNPY3 COA3 COA4 COA7 COG8 COMMD6 COPA COPB2 COPS2 COPS3 COPS9 COQ5 CORO1C COTL1 COX16 COX5A COX6A1 COX7A2L CPOX CPSF7 CREB1 CREBZF CREM CRKL CRTAM CRYBG1 CS CSDE1 CSF1 CSF2 CSK CSNK1A1 CSNK1D CSNK1E CSNK1G2 CSNK2A1 CSRNP1 CTBP1 CTC1 CTCF CTDNEP1 CTDSP2 CTDSPL2 CTLA4 CTPS1 CTSC CTSZ CUL1 CUL2 CUL3 CUL4A CWC22 CX3CR1 CXCR3 CXCR4 CXCR6 CYB5A CYB5B CYBC1 CYCS CYFIP2 CYREN CYRIB CYTH1 CYTIP CZIB DAD1 DAP DARS1 DAZAP1 DAZAP2 DBI DCAF8 DCTD DCTN5 DCTPP1 DCUN1D1 DDB2 DDHD1 DDIT4 DDOST DDX17 DDX18 DDX19A DDX19B DDX21 DDX23 DDX3X DDX3Y DDX5 DDX54 DDX55 DDX56 DDX6 DEDD2 DEF6 DEGS1 DEK DENND2D DERL1 DERL2 DESI1 DEXI DFFA DGCR2 DGKZ DHCR24 DHODH DHRS3 DHX15 DHX33 DHX36 DIAPH1 DIPK1A DIS3 DLD DMAC1 DNAAF10 DNAJA1 DNAJA2 DNAJB1 DNAJC11 DNAJC15 DNAJC21 DNAJC3 DNAJC9 DNMT3A DNPEP DOCK8 DOK2 DPH1 DPH2 DPH3 DPM2 DPP4 DR1 DUS1L DUSP2 DUSP4 DUSP5 DUSP6 DUSP7 DUT DYNLL1 DYNLL2 E2F1 E2F4 EBAG9 EBP ECE1 ECHDC1 EDF1 EEF2 EEIG1 EFCAB14 EFHD2 EGR2 EHD1 EHD4 EID1 EID2 EIF1 EIF1AD EIF2AK1 EIF2B1 EIF2S1 EIF2S2 EIF2S3 EIF3A EIF3B EIF3E EIF3H EIF3I EIF3J EIF4A1 EIF4A2 EIF4A3 EIF4B EIF4E EIF4G1 EIF4G2 EIF5 EIF5A EIF5B EIF6 ELAC2 ELAVL1 ELF1 ELF2 ELK1 ELMO1 ELOVL1 ELOVL5 ELP3 EMB EMC4 EMC6 EML4 ENO1 ENOPH1 ENSA EOMES EP400 EPB41 EPOP ERAP1 ERAP2 ERGIC2 ERH ERLIN1 ERO1A ESS2 ETF1 ETS1 EVI2A EVI2B EVL EXOC2 EXOC5 EXOC7 EXOSC2 EXOSC6 EZR FAAP100 FADD FAF2 FAM107B FAM111B FAM120A FAM120AOS FAM13B FAM168B FAM32A FAM78A FANCL FASN FASTKD4 FBXL12 FBXO11 FBXO31 FCMR FDFT1 FDX1 FEN1 FERRY3 FKBP15 FKBP1A FKBP3 FKBP5 FN3KRP FNBP1 FOSL2 FOXK2 FOXM1 FOXN3 FOXO1 FOXP1 FRAT2 FRMD4B FRMD8 FRYL FTSJ1 FTSJ3 FUBP1 FURIN FUS FUT8 FXYD5 FYN FYRD1 G3BP1 G3BP2 GALNT1 GALNT2 GANAB GAPDH GART GATA3 GATAD2A GBP1 GBP2 GBP5 GCLC GCN1 GDI2 GEMIN4 GEMIN5 GFI1 GGA2 GGA3 GGCT GHITM GID8 GIMAP1-GIMAP5 GIMAP4 GIMAP6 GINS2 GIT1 GIT2 GJB2 GLG1 GLO1 GLRX GLRX5 GLYR1 GMIP GMNN GMPPB GNA12 GNA13 GNAI2 GNAI3 GNAS GNB1 GNG2 GNG5 GNPNAT1 GNPTAB GOLGA3 GON7 GORASP2 GOT1 GOT2 GPATCH4 GPBP1 GPI GPN1 GPR171 GPR174 GPR183 GPR68 GPRIN3 GPSM3 GRAMD1A GRAP GRAP2 GRB2 GRK2 GRK3 GRK6 GRPEL1 GRSF1 GSPT1 GSTK1 GTF2A1 GTF2A2 GTF2F1 GTF2H1 GTF2H5 GTF3C1 GTF3C2 GTPBP2 GTPBP4 GUCD1 GYPC GZMB GZMH H2AX H2AZ1 H3-3B HADHA HARS1 HARS2 HAVCR2 HCLS1 HDAC1 HDAC2 HDAC3 HDAC7 HDGF HDIP1 HERC4 HERPUD1 HEXIM1 HGH1 HILPDA HINT1 HIRA HK1 HK2 HLA-A HLA-B HLA-C HLA-E HMG20B HMGA1 HMGB1 HMGB2 HMGCS1 HMGN3 HMGN4 HNRNPA0 HNRNPA1 HNRNPA2B1 HNRNPA3 HNRNPAB HNRNPC HNRNPD HNRNPDL HNRNPF HNRNPH1 HNRNPH3 HNRNPK HNRNPL HNRNPR HNRNPU HNRNPUL1 HNRNPUL2 HOPX HP1BP3 HSP90AA1 HSP90AB1 HSPA1A HSPA1B HSPA5 HSPA8 HSPA9 HSPD1 HSPH1 HYOU1 IARS1 ICAM1 ICAM2 ICMT ICOS ID2 IDH2 IDI1 IER2 IER3 IER5 IFI16 IFI6 IFNAR2 IFNG IFRD2 IGF2R IKBKB IKZF1 IKZF3 IL10RA IL12RB2 IL16 IL27RA IL2RA IL2RB IL4R IL7R ILF2 ILF3 ILRUN IMP3 IMP4 INIP INPP5D INPPL1 INSIG1 INTS14 IP6K1 IPO5 IPO7 IPO8 IPO9 IRAK1 IRF1 IRF2 IRF2BP2 IRF4 IRF8 ISG20L2 ISOC2 IST1 ITCH ITGA4 ITGA5 ITGAL ITGB1BP1 ITGB2 ITGB7 ITK ITPRIP IVD IVNS1ABP JADE2 JAGN1 JAK1 JAML JMJD8 JOSD1 JTB JUNB JUND KANSL3 KAT2A KAT6A KATNBL1 KCNA3 KCNAB2 KCTD20 KDM2A KDM2B KDSR KEAP1 KHDC4 KHDRBS1 KHSRP KIAA0040 KIAA0930 KIF11 KIF21B KIF2A KIF3B KLF13 KLF16 KLF2 KLF6 KLHL18 KLRK1 KNOP1 KNSTRN KPNA1 KPNA3 KPNB1 KRI1 KTI12 L3MBTL2 LAMTOR1 LAMTOR4 LAMTOR5 LAPTM5 LARP1 LARP4 LARS2 LASP1 LAT LBH LBR LCK LCMT2 LCP1 LCP2 LDB1 LDHA LDHB LDLR LEF1 LENG8 LEPROTL1 LGALS8 LIF LIMA1 LIMD2 LIN54 LITAF LLPH LMAN1 LMAN2 LMBR1 LMNB1 LMNB2 LMO4 LNPEP LOC112694756 LONP1 LONP2 LPAR6 LPCAT1 LPXN LRRC58 LRRC59 LRRN3 LSG1 LSM1 LSM4 LSM8 LTA LTAP1 LTB LUC7L2 LUC7L3 LYRM2 MACROH2A1 MAD2L1 MAEA MAF1 MAFK MAK16 MAML2 MAN1A2 MAP2K4 MAP3K14 MAP3K7 MAPK9 MAPKAPK2 MAPKAPK3 MAPRE1 MAT2A MAVS MAX MBD1 MBD2 MBD3 MBNL1 MBP MBTPS1 MCL1 MCM2 MCM3 MCM5 MCM6 MCMBP MCOLN2 MDH2 MDM2 MEA1 MED10 MED11 MED27 MESD METAP2 METTL1 METTL14 METTL9 MEX3C MFAP1 MFN2 MGAT1 MGAT4A MGME1 MICU1 MID1IP1 MIDEAS MIEN1 MIF4GD MKI67 MLLT1 MLLT3 MLX MOB1A MOB3A MPDU1 MPLKIP MPZL3 MRFAP1 MRFAP1L1 MRFAP1L2 MRGBP MRPL10 MRPL12 MRPL15 MRPL17 MRPL18 MRPL20 MRPL27 MRPL3 MRPL34 MRPL36 MRPL43 MRPL50 MRPL53 MRPL57 MRPL9 MRPS12 MRPS14 MRPS16 MRPS18A MRPS18B MRPS23 MRPS24 MRPS25 MRPS27 MRPS30 MRPS34 MRPS6 MRPS7 MRTO4 MSC MSL1 MSN MSRB1 MTA2 MTAP MTCH1 MTDH MTERF4 MTHFD2 MTOR MTPAP MTPN MTR MTRFR MYBBP1A MYC MYCBP MYCBP2 MYD88 MYDGF MYH9 MYL12A MYL12B MYO19 MYO9B NAA15 NAA50 NAMPT NAP1L4 NARS1 NAT10 NAXD NBL1 NCALD NCBP2 NCBP2AS2 NCBP3 NCLN NCOA1 NCOA4 NCOA7 NCOR1 NCOR2 NCS1 NDC1 NDE1 NDFIP1 NDFIP2 NDOR1 NDUFA5 NDUFA6 NECAP2 NEDD8 NEK7 NEMF NEU1 NFATC1 NFATC2 NFATC2IP NFATC3 NFE2L1 NFKBIA NFKBIE NFS1 NFYA NGLY1 NHERF1 NIBAN1 NIFK NINJ1 NIP7 NLRC3 NLRC5 NME1 NME1-NME2 NME6 NMT1 NNT NOB1 NOC2L NOL11 NOL6 NOLC1 NONO NOP10 NOP14 NOP2 NOTCH1 NOTCH2 NPFFR1 NPLOC4 NPM1 NPM3 NR2F6 NRAS NRBF2 NRM NSA2 NSD2 NSD3 NSMAF NSUN2 NUCB1 NUCKS1 NUCLEOLIN NUDCD2 NUDCD3 NUDT21 NUFIP2 NUP153 NUP160 NUP210 NUP50 OAS2 ODC1 OGA OGFOD1 OGT OLA1 ORAI2 ORC2 ORC5 ORC6 ORMDL1 ORMDL3 OSBP OSBPL8 OSM OST4 OSTC OTUD4 OTUD5 OTULIN OXA1L OXCT1 OXSR1 P2RY10 P2RY8 P4HB PA2G4 PABIR2 PABPC1 PACC1 PAG1 PAICS PAK2 PALM2AKAP2 PAPOLA PAQR4 PAQR8 PARP9 PBX2 PBXIP1 PCBP2 PCNA PCNP PCSK7 PCYT1A PCYT2 PDCD2 PDCD7 PDE3B PDE4D PDE7A PDGFA PDHB PDIA3 PDIA6 PDPK1 PDRG1 PDS5A PEBP1 PECAM1 PEF1 PELO PER1 PES1 PFAS PFDN1 PFKFB3 PFN1 PGAM1 PGAM5 PGGHG PGK1 PGP PGRMC2 PHB1 PHB2 PHF19 PHF20 PHF23 PHF5A PHLDA1 PI4KB PICALM PIK3CD PIK3IP1 PIK3R1 PIK3R5 PIM1 PIM2 PIM3 PIP4K2A PIP4K2B PIP5K1C PISD PITPNB PITPNM1 PITRM1 PKM PLAGL2 PLCG1 PLEC PLEKHF1 PLEKHJ1 PLPBP PMAIP1 PMF1 PMM2 PMPCA PNO1 PNP PNRC1 POC1A POC1B POFUT1 POGK POGZ POLD3 POLDIP2 POLE3 POLG POLR1D POLR1F POLR1G POLR2D POLR2K POLR2L POLR3B POLR3H POP4 POP5 POP7 POU2F2 PPA1 PPCS PPIB PPIF PPIL1 PPIL2 PPM1G PPP1CA PPP1CB PPP1CC PPP1R10 PPP1R12A PPP1R12C PPP1R14B PPP1R15B PPP1R18 PPP1R2 PPP1R8 PPP1R9B PPP2CA PPP2R1A PPP2R2A PPP2R3C PPP2R5C PPP2R5E PPP3CB PPP3R1 PPP4R1 PPP4R2 PPP4R3A PPP4R3B PPP6C PPP6R1 PPT1 PRDM1 PRDM4 PRDX1 PRDX3 PREB PRELID3B PREX1 PRF1 PRKAR1B PRKCH PRKCQ PRKD2 PRMT5 PRNP PRP4K PRPF19 PRPF4 PRPF40A PRPS1 PRPS2 PSAP PSAT1 PSD4 PSEN1 PSIP1 PSMA1 PSMA4 PSMA5 PSMA7 PSMB5 PSMB8 PSMC2 PSMD7 PSMD8 PSMD9 PSME3 PSME3IP1 PSME4 PSMG3 PTBP1 PTBP3 PTDSS1 PTEN PTGER4 PTGES3 PTK2B PTMA PTP4A2 PTPN11 PTPN18 PTPN4 PTPN6 PTPN7 PTPRC PTPRCAP PTTG1IP PUF60 PUM2 PURA PURB PUS3 PYCR1 PYCR2 PYM1 PYURF QRICH1 QSOX2 QTRT2 RAB11FIP1 RAB14 RAB18 RAB1A RAB21 RAB27A RAB29 RAB35 RAB7A RAB8A RAB8B RABEP1 RABIF RAC1 RAC2 RAD21 RAD23A RAD23B RAF1 RALB RALGDS RAN RANBP1 RANBP3 RANBP6 RANGAP1 RAP1A RAP1B RAP2B RAP2C RAPGEF1 RASA3 RASSF2 RASSF5 RBBP4 RBM17 RBM22 RBM23 RBM26 RBM3 RBM38 RBM8A RBMX RBPJ RBX1 RCC1 RCC1L RCC2 RCL1 RCSD1 RDH11 RDH14 REEP5 RELA RER1 RESF1 REXO4 RFC2 RFLNB RFTN1 RFWD3 RGS1 RGS10 RGS16 RHNO1 RHOA RHOF RHOG RHOH RIC8A RIF1 RILPL2 RING1 RIOX2 RIPK1 RIPOR2 RMI2 RMND5A RNF126 RNF145 RNF166 RNF187 RNF19A RNF213 RNF34 RNF4 RNF40 RNF7 RNGTT RNH1 RNPEPL1 RNPS1 ROCK2 RORA RPA1 RPAIN RPAP3 RPL13 RPL13A RPL15 RPL22L1 RPL23 RPL31 RPL32 RPL34 RPL38 RPL39 RPL7L1 RPL9 RPLP1 RPRD1B RPS14 RPS15A RPS23 RPS4X RPS6KA1 RPS6KA3 RPS6KB1 RPUSD1 RPUSD4 RRAGC RRM2 RRN3 RRP1 RRP1B RRP36 RRP7A RRP8 RRS1 RSAD1 RSL1D1 RSL24D1 RSRC2 RTCB RTF2 RTN4 RUBCN RUNX3 RUSF1 RXRB RYBP S1PR1 S1PR4 S1PR5 SAMD1 SAMD9 SAMHD1 SAP18 SAP30BP SAPCD2 SAR1A SAR1B SARAF SARS1 SART3 SASH3 SATB1 SCD SCO1 SDC4 SDF2 SDF2L1 SDF4 SDHAF1 SEC13 SEC16A SEC24C SEC31A SEC61A1 SEL1L SELENOF SELENOI SELENOK SELL SELPLG SEMA4D SEMA7A SEPHS2 SEPTIN2 SEPTIN7 SEPTIN9 SERBP1 SERP1 SET SETX SF1 SF3B1 SF3B3 SF3B5 SF3B6 SFMBT2 SFPQ SFXN1 SGTA SH2D1A SH3BP5 SHFL SHMT2 SIAH2 SIGMAR1 SIN3A SIRT7 SIT1 SKP1 SLA SLA2 SLAIN2 SLAMF1 SLAMF6 SLAMF7 SLBP SLC15A4 SLC16A1 SLC1A5 SLC25A11 SLC25A19 SLC25A20 SLC25A22 SLC25A29 SLC25A3 SLC25A30 SLC25A32 SLC25A38 SLC25A6 SLC2A1 SLC2A3 SLC30A5 SLC30A9 SLC35A4 SLC35E1 SLC35E2B SLC37A3 SLC38A1 SLC38A2 SLC39A1 SLC39A14 SLC39A8 SLC3A2 SLC43A3 SLC44A2 SLC5A6 SLC7A1 SLC7A5 SLC9A3 SLFN12L SLFN5 SMAD2 SMAD3 SMAP2 SMCHD1 SMG1 SMIM10L1 SMIM12 SMIM13 SMIM15 SMIM20 SMPD4 SNAPC5 SND1 SNRNP40 SNRPB2 SNU13 SNW1 SNX20 SNX3 SNX9 SOCS1 SOS1 SPATA13 SPC24 SPCS3 SPEN SPN SPOCK2 SPOP SPOUT1 SPPL3 SPRING1 SPTLC1 SPTSSA SRA1 SREK1 SRGN SRP19 SRP68 SRP72 SRP9 SRPK1 SRPRA SRSF1 SRSF10 SRSF11 SRSF2 SRSF3 SRSF4 SRSF5 SRSF6 SRSF7 SRSF8 SRXN1 SS18 SS18L2 SSBP3 SSBP4 SSR1 SSR2 SSRP1 SSU72 ST13 ST3GAL1 ST6GAL1 ST6GALNAC4 ST8SIA4 STAM STARD7 STAT1 STAT5A STAT5B STAT6 STAU1 STIM2 STING1 STIP1 STK10 STK17A STK17B STK24 STK26 STK38 STK4 STMN1 STOML2 STRADA STRN STX11 STX6 SUB1 SUMO1 SUMO2 SUMO3 SUN1 SUN2 SUPT16H SUPT4H1 SURF4 SURF6 SVIP SYNCRIP SYNE1 SYNRG SYVN1 SZRD1 TAB2 TACC1 TAF11 TAF12 TAF1D TAF4 TAF7 TAGAP TAGLN2 TAP1 TAP2 TAPBP TAPT1 TARDBP TARS1 TATDN2 TBC1D10B TBC1D10C TBC1D14 TBC1D4 TBC1D9B TBCC TBL1XR1 TBX21 TC2N TCERG1 TCF19 TCF7 TCP1 TCTN3 TELO2 TERF2IP TES TESPA1 TFAM TFDP1 TFRC TGFBRAP1 TGIF2-RAB5IF TGOLN2 THAP11 THAP12 THAP5 THAP7 THEM4 THEMIS THRAP3 THUMPD1 TIAL1 TIGIT TIMCC TIMD4 TIMELESS TIMM10 TIMM13 TIMM17A TIMM9 TK1 TLE5 TLK1 TLN1 TM9SF3 TMBIM4 TMBIM6 TMC8 TMED10 TMED2 TMED7 TMED9 TMEM106C TMEM115 TMEM123 TMEM127 TMEM154 TMEM167A TMEM170A TMEM177 TMEM18 TMEM184B TMEM203 TMEM223 TMEM248 TMEM250 TMEM259 TMEM263 TMEM273 TMEM41A TMEM43 TMEM50A TMEM87A TMEM9B TMPO TMSB10 TMSB4X TMX3 TMX4 TNF TNFAIP3 TNFAIP8 TNFRSF1A TNFRSF1B TNFRSF25 TNFRSF9 TNFSF10 TNFSF14 TNFSF8 TNIP1 TNK2 TNPO3 TOMM22 TOMM40 TOMM40L TOMM5 TOMM7 TOMM70 TOP1 TOP2A TOR1A TOR1B TOR3A TP53BP2 TPD52L2 TPI1 TPM3 TPM4 TPST2 TPT1 TPX2 TRA2B TRABD TRAF1 TRAF3 TRAF7 TRAM1 TRAPPC3 TRAT1 TRIAP1 TRIM11 TRIM25 TRIM26 TRIM38 TRIP12 TRIR TRMT10C TRMT61A TRRAP TRUB2 TSEN54 TSPAN17 TSPAN5 TSPYL1 TSR3 TTL TTLL12 TUBA1B TUBA1C TUBB TUBB4B TUBG1 TUFM TUG1 TWF2 TXN TXN2 TXNDC5 TXNIP TXNL4A TXNRD1 TYK2 TYMS U2AF2 UBA2 UBA6 UBAC1 UBALD2 UBASH3A UBB UBE2D2 UBE2D3 UBE2G1 UBE2G2 UBE2I UBE2J2 UBE2L3 UBE2L6 UBE2M UBE2N UBE2Q1 UBE2R2 UBE2V1 UBE3C UBL4A UBN1 UBP1 UBTF UBXN4 UCHL5 UCK2 UFC1 UFM1 UGGT1 UNC13D UPF1 UQCC1 UQCR10 UQCR11 UQCRH URB1 URM1 USF1 USP14 USP16 USP20 USP22 USP24 USP25 USP4 USP47 USP7 USP9X UTP15 UTP23 UXS1 VASP VCF1 VCP VDAC1 VDAC3 VDR VEGFB VIM VKORC1L1 VMP1 VOPP1 VPS26C VPS37B VPS39 VSIR WAC WARS1 WDR1 WDR26 WDR33 WDR36 WDR43 WDR59 WDR6 WDR77 WDR82 WIPF1 WIPI2 WTAP WWP1 XAF1 XBP1 XPO1 XPO6 XRCC2 XRCC5 YARS1 YARS2 YBX1 YBX3 YDJC YIPF3 YIPF5 YKT6 YPEL3 YRDC YTHDC1 YTHDF2 YWHAB YWHAE YWHAG YWHAH YWHAQ YWHAZ YY1 ZBED1 ZBED2 ZBTB14 ZBTB2 ZBTB24 ZBTB32 ZBTB38 ZBTB7A ZC3H15 ZC3H18 ZC3H4 ZCCHC10 ZCCHC8 ZDHHC18 ZDHHC20 ZDHHC3 ZDHHC7 ZFAND5 ZFC3H1 ZFP36L1 ZFP36L2 ZFP91 ZKSCAN1 ZMYND19 ZMYND8 ZNF12 ZNF146 ZNF207 ZNF217 ZNF22 ZNF24 ZNF266 ZNF267 ZNF268 ZNF276 ZNF317 ZNF37A ZNF384 ZNF655 ZNF787 ZNF827 ZNFX1 ZRANB2 ZWINT

Column: 41467_2025_67762_MOESM3_ESM.xlsx-DESeq2_clusters_HL_CD8modules-SYMBOL
Genes (1640): AAK1 AAR2 AARS1 ABCE1 ABCF1 ABHD10 ABT1 ACAA1 ACAD9 ACLY ACO2 ACTB ACTG1 ACTN1 ACTR1B ACTR2 ACTR3 ADAR ADCY7 ADD1 ADGRE5 ADGRG1 ADIPOR1 ADNP ADO AFG3L2 AGAP2 AGFG1 AHCY AK2 AKAP13 AKIRIN1 AKNA AKT1 AKT2 ALKBH5 AMD1 ANAPC16 ANAPC5 ANAPC7 ANKRD13D ANP32E ANXA2 ANXA7 AP1G1 AP3M2 APEH APH1A APOBEC3C APOL3 APOL6 APOLD1 ARAF ARCN1 ARF1 ARF6 ARFGAP1 ARGLU1 ARHGAP25 ARHGAP30 ARHGAP4 ARHGAP45 ARHGAP9 ARHGDIA ARHGDIB ARHGEF3 ARHGEF7 ARID5A ARID5B ARIH1 ARL2 ARL4C ARL5B ARL6IP1 ARL6IP5 ARLN ARMC1 ARMC10 ARPC1B ARPC2 ARPC4 ARPC5 ARPC5L ARRB2 ARRDC3 ASB6 ASH2L ATF1 ATG101 ATG4A ATG5 ATP2A2 ATP2A3 ATP2B4 ATP2C1 ATP5MC3 ATP5MG ATP6AP1 ATP6V0A2 ATP6V0C ATP6V0E1 ATP6V1F ATRAID ATXN2L ATXN7L3 ATXN7L3B AZI2 B2M B3GALT6 B3GNT2 B4GALT2 B4GALT3 B4GALT5 BABAM1 BACC1 BACH2 BAG4 BANF1 BAP1 BATF BAX BBX BCL2 BCL2L1 BCL2L2-PABPN1 BCLAF1 BHLHE40 BLOC1S2 BLOC1S4 BLOC1S5 BMI1 BRAT1 BRCC3 BRD2 BRK1 BRMS1 BTAF1 BTBD6 BTF3 BTG1 BTN3A1 BTN3A2 BTN3A3 C11orf98 C12orf75 C14orf119 C16orf54 C19orf25 C19orf53 C1orf216 C1orf50 C3orf38 C6orf62 C6orf89 C9orf78 CAB39 CACYBP CALM1 CALM2 CALM3 CALR CALU CAMK2G CAMK4 CAND1 CANT1 CANX CAP1 CAPN1 CAPN2 CAPZA1 CAPZA2 CAPZB CARD8 CASP2 CBLB CBX3 CBX6 CCDC47 CCDC6 CCDC71L CCDC93 CCL3 CCL4 CCL5 CCND2 CCND3 CCNI CCNL1 CCNL2 CCNY CCR7 CCT3 CCT5 CCT6A CD164 CD2 CD247 CD28 CD3E CD44 CD48 CD52 CD53 CD6 CD69 CD81 CD82 CD83 CD84 CD8A CD96 CDC27 CDC34 CDC37L1 CDC42 CDC42EP3 CDC42SE1 CDC42SE2 CDC50A CDK13 CDK2AP2 CDK9 CDKN1B CDV3 CEBPB CELF2 CENPB CENPX CERK CFAP20 CFL1 CFLAR CHCHD1 CHCHD2 CHD1 CHD2 CHERP CHMP1B CHMP5 CHMP7 CHRAC1 CHST11 CHSY1 CHTF8 CHTOP CIAO1 CISD1 CISH CITED2 CKAP5 CLCN3 CLEC2D CLIC1 CLN3 CLNS1A CLP1 CLPP CLPTM1L CLTA CLTC CNBP CNDP2 CNN2 CNOT9 CNPY3 COA3 COA4 COG8 COMMD6 COPA COPB2 COPS3 COPS7B COPS9 CORO1B COTL1 COX14 COX16 COX5A COX6A1 CPOX CPSF7 CREB1 CREBL2 CREBZF CREM CRK CRKL CRYBG1 CSDE1 CSK CSNK1A1 CSNK1D CTBP1 CTDNEP1 CTDP1 CTDSP2 CTDSPL2 CTSC CUL1 CUL3 CUL4A CUTC CWC22 CX3CR1 CXCR3 CXCR4 CYB561D2 CYB5B CYB5R3 CYBC1 CYFIP2 CYREN CYRIB CYTH1 CYTH4 CYTIP DAD1 DARS1 DAZAP1 DAZAP2 DBI DBNL DCTN5 DCTPP1 DCUN1D5 DDB2 DDOST DDX17 DDX18 DDX19A DDX19B DDX20 DDX21 DDX23 DDX47 DDX5 DDX54 DDX56 DDX6 DEDD DEDD2 DEGS1 DEK DERL2 DESI1 DGKZ DHRS3 DHX15 DHX8 DIAPH1 DLD DLST DMAC1 DNAJA1 DNAJA2 DNAJB1 DNAJC8 DOCK8 DOT1L DPH1 DPH2 DR1 DUSP2 DUSP4 DUSP5 DUSP6 DYNLL1 DYNLL2 DYNLRB1 DYRK1A E2F3 E2F4 EAPP EBP EDF1 EEF2 EEIG1 EFCAB14 EFHD2 EHD1 EHMT1 EI24 EID1 EIF1 EIF2B1 EIF2S1 EIF2S3 EIF3A EIF3B EIF3E EIF3H EIF3I EIF3J EIF4A1 EIF4A2 EIF4A3 EIF4G2 EIF4G3 EIF4H EIF5B EIF6 ELAC2 ELF1 ELF4 ELK4 ELOA ELOVL1 ELOVL5 EMB EMC4 EMC6 EMG1 EML4 ENO1 ENSA EP300 EPB41 EPRS1 ERGIC2 ERH ERI1 ERO1A ERP29 ESS2 ETF1 ETS1 EVI2B EXOC7 EXOSC6 EZR FAAP100 FADD FAM107B FAM120A FAM241B FAM32A FAM53B FAM78A FASLG FASN FASTKD4 FBRS FBXO28 FBXO34 FDFT1 FDX1 FEM1B FEN1 FERRY3 FGD3 FKBP15 FKBP1A FKBP3 FLYWCH1 FN3KRP FNBP1 FNTA FOSL2 FOXK2 FOXN3 FOXO1 FOXP1 FRMD8 FRYL FTSJ1 FUBP1 FUNDC2 FURIN FUS FXYD5 FYN FYTTD1 G3BP1 G3BP2 GADD45B GALNT1 GALNT2 GAPDH GAR1 GART GATA3 GATAD2A GATC GBP1 GCLC GCN1 GDI2 GEMIN4 GET4 GFI1 GGA2 GGA3 GHITM GID8 GIMAP1-GIMAP5 GIMAP4 GIMAP5 GIMAP6 GIT1 GLCCI1 GLG1 GLO1 GLOD4 GLRX5 GLYR1 GMEB1 GMFG GMNN GMPPB GNAI2 GNAI3 GNAS GNB1 GNG2 GNG5 GNPAT GNPTAB GOLGA3 GOLGA7 GOLT1B GORASP2 GOSR1 GOT2 GPATCH4 GPBP1 GPI GPN1 GPR171 GPR68 GPRIN3 GPSM3 GRAMD1A GRAP2 GRB2 GRK2 GRK6 GRWD1 GSPT1 GSR GSTCD GSTK1 GTF2B GTF2F1 GTF2H3 GTF3A GTF3C1 GTF3C2 GTPBP2 GUCD1 GYPC GZMB GZMH H2AZ1 H3-3A H3-3B HACD2 HADHA HARS1 HARS2 HAVCR2 HCLS1 HDAC3 HDAC7 HDGF HEATR1 HERC4 HERPUD1 HGH1 HIF1A HIGD2A HILPDA HINT1 HK1 HLA-A HLA-B HLA-C HLA-DPB1 HLA-E HMG20B HMGA1 HMGB2 HMGCS1 HMGN1 HMGN3 HNRNPA0 HNRNPA2B1 HNRNPAB HNRNPD HNRNPDL HNRNPF HNRNPH1 HNRNPH3 HNRNPK HNRNPL HNRNPR HNRNPU HNRNPUL2 HOPX HP1BP3 HPCAL1 HPS6 HSF1 HSP90AA1 HSP90AB1 HSPA1A HSPA1B HSPA5 HSPA8 HSPA9 HSPH1 HYCC2 HYOU1 ICAM2 ICMT ICOS ID2 IDH2 IDH3A IDI1 IER2 IER3 IER5 IFI16 IFNAR2 IFNG IFRD2 IGBP1 IGFLR1 IKZF1 IKZF3 IL10RA IL10RB IL16 IL18RAP IL21R IL27RA IL2RA IL2RB IL4R IL7R ILF3 IMP3 IMP4 INSIG1 INTS14 IPO5 IPO7 IPO9 IRAK1 IRF1 IRF2 IRF2BP2 IRF4 IST1 ITGAL ITGB2 ITK ITPRIPL1 IVD IVNS1ABP JADE2 JAGN1 JAK1 JAML JTB JUNB JUND KANSL3 KAT2A KAT6A KBTBD2 KCNAB2 KCTD5 KDM2A KEAP1 KHDC4 KHDRBS1 KHSRP KIAA0930 KIF2A KIF3B KLF13 KLF6 KLRK1 KMT2E KNOP1 KPNA6 KPNB1 KTI12 L3MBTL2 LAPTM5 LARP1 LARP4 LARS1 LBH LBHD1 LBR LCK LCP1 LCP2 LDHA LDHB LENG8 LEPROTL1 LGALS8 LIMD2 LITAF LMAN2 LMNB1 LNPEP LONP2 LPCAT1 LPXN LRP8 LRRC14 LRRC59 LSM1 LSM14B LSM4 LSM8 LSP1 LTA LTAP1 LTB LY6E LYRM1 LYST LZTR1 MACIR MAEA MAN2A2 MAP2K3 MAP2K4 MAP3K14 MAP7D1 MAPKAPK2 MAPKAPK3 MARCKSL1 MAT2A MAVS MAX MBD2 MBD3 MBNL1 MBP MCL1 MCM3 MCM5 MCM6 MDM2 MEA1 MED10 MED11 MED20 MED28 MEPCE MESD METAP1 METAP2 METTL14 METTL9 MEX3C MFAP1 MFN2 MGA MID1IP1 MIEN1 MIF4GD MIS12 MLEC MLLT1 MLLT6 MLX MLXIP MOB1A MOB3A MPDU1 MPLKIP MR1 MRFAP1 MRFAP1L1 MRPL1 MRPL10 MRPL14 MRPL17 MRPL18 MRPL20 MRPL27 MRPL3 MRPL34 MRPL36 MRPL50 MRPL53 MRPL54 MRPL57 MRPL58 MRPS12 MRPS16 MRPS18A MRPS25 MRPS27 MRPS30 MRPS34 MRPS6 MRRF MSN MSRB1 MSTO1 MTCH1 MTDH MTG1 MTHFD1L MTHFD2 MTMR1 MTOR MTRFR MUS81 MYC MYCBP2 MYDGF MYH9 MYL12A MYL12B NAA15 NAA20 NAA50 NAB1 NAMPT NAP1L4 NARS1 NAT10 NAXD NCBP2AS2 NCLN NCOA3 NCOA4 NCOR1 NCOR2 NDC1 NDE1 NDFIP1 NDUFA6 NDUFB5 NECAP2 NELFB NENF NFATC2 NFATC2IP NFATC3 NFE2L1 NFKBIA NFS1 NFYA NGRN NIP7 NIPAL3 NISCH NLRC3 NLRC5 NME1 NME1-NME2 NMT1 NNT NOL11 NOL6 NONO NOP10 NOP14 NOP2 NOTCH2 NPEPPS NPLOC4 NPM1 NR1D2 NR2C2 NRAS NSA2 NSD2 NSD3 NSMCE2 NSUN2 NTMT1 NUCB1 NUCKS1 NUCLEOLIN NUDCD2 NUDCD3 NUDT21 NUFIP2 NUP153 NUP210 NUP50 NUP58 NXPE3 NXT1 OAS2 OCIAD1 ODC1 OGA OGT OLA1 ORMDL3 OS9 OSBP OSBPL8 OSER1 OST4 OSTC OVCA2 OXA1L OXSR1 P2RY10 P4HB PA2G4 PABIR2 PABPC1 PAFAH1B2 PAG1 PAGR1 PAK2 PALM2AKAP2 PAN3 PAQR8 PBDC1 PBX2 PBXIP1 PCBP2 PCED1B PCMT1 PCNA PCNP PCNX3 PCYOX1L PCYT1A PDCD2 PDE4D PDE7A PDF PDHB PDIA3 PDIA6 PDRG1 PDS5A PDXP PEAK1 PEBP1 PECAM1 PEF1 PELO PES1 PEX10 PFKFB3 PFN1 PGAM1 PGK1 PGRMC2 PHB2 PHF20 PHF23 PHF3 PHF5A PHF8 PI4KB PIK3CD PIK3IP1 PIK3R1 PIK3R5 PIM2 PIM3 PINX1 PIP4K2A PIP4K2B PIP5K1A PITPNA PITPNB PKM PLAGL2 PLCL2 PLEKHB2 PLEKHF1 PLEKHJ1 PLP2 PMAIP1 PMF1 PMF1-BGLAP PMM2 PMPCA PNISR PNN PNO1 PNP PNRC1 POGK POLDIP2 POLE3 POLG POLR1E POLR2D POLR2L POLR3A POLR3B POP4 POP5 POP7 POU2F2 PPA1 PPIB PPIF PPIL2 PPM1G PPP1CB PPP1CC PPP1R16B PPP1R18 PPP1R2 PPP2CA PPP2R1A PPP2R2A PPP2R5C PPP4R1 PPP4R2 PPP4R3A PPP6R1 PPT1 PPTC7 PRCC PRDM1 PRDM2 PRDX1 PRDX3 PREB PRELID3B PREX1 PRF1 PRKCH PRKCQ PRKD2 PRPF18 PRPF19 PRPF38A PRPF4 PRPF40A PRPS1 PRPSAP2 PRR3 PRRC1 PRRC2C PSAP PSD4 PSIP1 PSMA1 PSMA2 PSMA4 PSMA5 PSMA7 PSMB5 PSMB8 PSMD11 PSMD2 PSMD7 PSME3 PSME3IP1 PSME4 PSMG3 PTBP1 PTBP3 PTDSS1 PTGER4 PTGES3 PTMA PTP4A1 PTP4A2 PTPN11 PTPN18 PTPN7 PTPRC PTPRCAP PTRH2 PTTG1IP PUF60 PUM2 PURA PURB PUS1 PYM1 QRICH1 R3HDM2 RAB11FIP1 RAB14 RAB18 RAB1A RAB1B RAB35 RAB5A RAB5IF RAB7A RAB8A RAB8B RAC1 RAC2 RAD21 RAD23B RAF1 RALB RALGAPB RALGDS RAN RANBP1 RANBP3 RANBP6 RANGAP1 RAP1A RAP1B RAP2B RAPGEF1 RASSF5 RAVER1 RBBP4 RBBP6 RBL2 RBM14 RBM14-RBM4 RBM17 RBM22 RBM23 RBM25 RBM27 RBM3 RBM38 RBM8A RBMX RBMX2 RBPJ RBX1 RCC2 RCL1 RCSD1 RDH11 RDH14 REEP4 RELA REPIN1 RER1 RESF1 RFTN1 RFWD3 RGS10 RGS19 RGS2 RHBDD1 RHOA RHOF RHOG RHOH RIC8A RIF1 RILPL2 RING1 RIPK1 RIPOR2 RNASEH2A RNASEK RNF114 RNF126 RNF145 RNF187 RNF20 RNF34 RNF4 RNF40 RNF7 RNGTT RNPEPL1 RNPS1 RORA RPA1 RPAP3 RPF1 RPF2 RPIA RPL15 RPL23 RPL7L1 RPRD1B RPS15A RPS6KA1 RPS6KA3 RPS6KB1 RPUSD3 RRAGC RRN3 RRP1B RRP36 RRP7A RRS1 RSAD1 RSL1D1 RSL24D1 RTCB RTF1 RUBCN RUNX3 RUSF1 RUVBL1 S1PR1 S1PR4 S1PR5 SAMD1 SAMD9 SAMHD1 SAP18 SAR1A SARAF SARS1 SART3 SASH3 SATB1 SAYSD1 SCD SCNM1 SCO1 SDCBP SDF2L1 SDF4 SDHAF1 SDHAF2 SDHC SEC13 SEC14L1 SEC16A SEC22C SEC61A1 SEL1L SELENOF SELENOI SELENOK SELL SELPLG SENP5 SEPHS2 SEPTIN1 SEPTIN11 SEPTIN2 SERBP1 SERP1 SET SETX SF3A1 SF3B3 SF3B5 SFPQ SFXN1 SH2D1A SH3BGRL3 SH3BP2 SHFL SHMT2 SIAH2 SIGMAR1 SIN3A SIRT7 SIT1 SIVA1 SKAP1 SKI SLA SLA2 SLAMF1 SLAMF7 SLBP SLC1A5 SLC25A11 SLC25A22 SLC25A3 SLC25A32 SLC25A38 SLC25A44 SLC25A5 SLC27A4 SLC30A9 SLC35A4 SLC35E2B SLC37A3 SLC38A1 SLC38A2 SLC3A2 SLC44A2 SLC50A1 SLC71A1 SLC7A5 SLC7A6 SLFN5 SMAD2 SMAP2 SMARCA4 SMC1A SMC2 SMG1 SMG7 SMIM10L1 SMIM12 SMIM15 SMIM26 SMPD4 SNAPC5 SND1 SNRNP40 SNRPB2 SNU13 SNX1 SNX20 SNX3 SOAT1 SOCS1 SOS1 SPATA13 SPEN SPN SPOCK2 SPOP SPOUT1 SPRING1 SRGN SRP19 SRP54 SRP68 SRP72 SRP9 SRSF1 SRSF11 SRSF2 SRSF4 SRSF5 SRSF6 SRSF7 SRSF8 SRXN1 SS18 SS18L2 SSBP4 SSNA1 SSR2 SSU72 ST13 ST3GAL1 ST6GAL1 ST8SIA4 STAG2 STAM STARD7 STAT5A STAT5B STAT6 STAU1 STIM2 STIP1 STK10 STK17A STK17B STK24 STK38 STK4 STMN1 STRADA STRAP STT3B STUB1 STX16 SUB1 SUMO1 SUMO3 SUN2 SUPT16H SUPT4H1 SUPT7L SURF4 SURF6 SVIP SYNCRIP SYNE1 SYNGR2 SYNRG SYVN1 SZRD1 TAB1 TAB2 TACC1 TACO1 TADA3 TAF7 TAFAZZIN TAGAP TAGLN2 TANK TAP1 TAP2 TAPBP TARDBP TATDN2 TBC1D10C TBC1D14 TBCC TBPL1 TBX21 TC2N TCERG1 TCF12 TCF7 TERF2IP TES TESPA1 TFRC TGFBR1 TGFBRAP1 TGIF1 TGIF2 TGIF2-RAB5IF TGOLN2 THAP11 THAP12 THAP7 THEM4 THOC3 THRAP3 THUMPD1 TIAL1 TIMCC TIMELESS TIMM13 TIMM17A TINF2 TK1 TLE5 TLK1 TLK2 TLN1 TMBIM6 TMC8 TMED2 TMED9 TMEM106C TMEM123 TMEM127 TMEM161A TMEM167A TMEM167B TMEM170A TMEM18 TMEM203 TMEM204 TMEM230 TMEM248 TMEM250 TMEM263 TMEM273 TMEM41A TMEM43 TMEM50A TMEM9B TMPO TMSB10 TMSB4X TMX1 TNF TNFAIP3 TNFAIP8 TNFRSF1B TNFSF14 TNIP1 TNK2 TOLLIP TOMM22 TOMM5 TOMM6 TOP3A TOR1A TOR1B TP53BP2 TPD52L2 TPI1 TPM3 TPM4 TRA2B TRABD TRAF3 TRAF5 TRAF7 TRAM1 TRIAP1 TRIM25 TRIM38 TRIP12 TRIR TRMT10C TRMT112 TSEN54 TSHZ1 TSN TSPYL1 TSR3 TTC4 TTL TTLL12 TUBA1B TUBA1C TUBB TUBB4B TUBG1 TWNK TXN2 TXNDC5 TXNIP TXNRD1 TYK2 U2AF2 UBALD2 UBE2D2 UBE2D3 UBE2G1 UBE2G2 UBE2I UBE2L3 UBE2L6 UBE2M UBE2N UBE2Q1 UBE2R2 UBE2V1 UBL4A UBP1 UBTF UFC1 UGGT1 UHMK1 UHRF2 UNC13D UNG UPF1 UQCR10 UQCR11 UQCRH UQCRQ URM1 USO1 USP1 USP16 USP20 USP22 USP25 USP4 USP47 USP5 USP7 UTP23 UTP3 UVRAG UXS1 VAMP4 VAV1 VCF1 VCL VDAC3 VHL VIM VMP1 VPS26C VPS4A VSIR WARS1 WBP1L WDCP WDR1 WDR26 WDR33 WDR36 WDR43 WDR45B WDR48 WDR55 WDR59 WDR6 WDR82 WIPF1 WIPI2 WSB1 WTAP WWP1 WWP2 XBP1 XPO6 YARS1 YARS2 YBX1 YBX3 YIPF3 YIPF5 YJU2B YPEL3 YPEL5 YTHDF2 YTHDF3 YWHAE YWHAG YWHAH YWHAQ YWHAZ YY1 ZBED6 ZBTB18 ZBTB24 ZBTB38 ZBTB7A ZC3H11A ZC3H15 ZC3H4 ZDHHC18 ZDHHC3 ZDHHC7 ZFAND5 ZFP36L1 ZFP36L2 ZFP91 ZMIZ2 ZMYND19 ZNF12 ZNF146 ZNF207 ZNF22 ZNF24 ZNF410 ZNF511 ZNF580 ZNF581 ZNF655 ZNF75A ZNF827 ZNF865 ZNHIT1
